Source: Rummagene, which extracts columns of genes from supplementary tables. Genes are given as human symbols even where the study used another organism, and not in the table's order.

Genes (42): CADM1, CDH13, CDH26, CDH6, CLDN12, CLDN9, CTNNA3, CTNND2, DSC2, DSP, FHOD1, GJA3, GJC1, ITGA1, ITGA6, ITGA9, ITGAE, ITGAM, ITGAV, JAM2, JUP, LIMS1, NECTIN3, PCDH12, PCDH15, PCDH7, PCDHB10, PCDHB15, PCDHB4, PCDHB6, PCDHGA2, PCDHGA3, PCDHGA5, PCDHGA7, PCDHGB3, PCDHGB7, PCDHGC3, PKP2, PKP4, SELP, VCAM1, VCL
Column: pone.0160168.s002.docx-0-Gene_symbol
Caption: PCDHGA3 showed relationships with both hemodynamic and functional parameters. These results are summarized in **S2 Table**  Relationships between differentially expressed cell adhesion genes and hemodynamic and LV function parameters of ICM patients.(DOCX)  Click here for additional data file

Paper: PMC4966940
